Source: Rummagene, which extracts columns of genes from supplementary tables. Genes are given as human symbols even where the study used another organism, and not in the table's order.

Genes (17): EZH2 FLT3 MED12 TP53 NRAS TCF3 SETBP1 EPOR IKZF1 FBXW7 ABL1 BCORL1 PAX5 ETV6 WT1 KRAS TET2
Column: CAM4-15-e72395-s001.xlsx-Table_S2-Unnamed_1

Genes (7): CD300LB CLEC10A SIGLEC1 CSF1R LGALS2 LILRB4 MPEG1
Column: CAM4-15-e72395-s001.xlsx-Table_S7-Table_S7_Differential_expression_of_the_seven_myeloid_genes_under_three-month_and_six-month_response_definitions; CAM4-15-e72395-s001.xlsx-Table_S8-Table_S8_Differential_expression_of_the_seven_myeloid_genes_with_and_without_covariate_adjustment

Paper: PMC13680287
